Source: Rummagene, which extracts columns of genes from supplementary tables. Genes are given as human symbols even where the study used another organism, and not in the table's order.

Genes (6): C2 CD6 CYRIB C5 C7 C4A
Column: CRIOR2024-9975362.nxml-Table_1-Level

Paper: PMC11222007
